Paper: PMC5159268
Source: Rummagene, which extracts columns of genes from supplementary tables. Genes are given as human symbols even where the study used another organism, and not in the table's order.

Column: v1.xml-Table_3-Unnamed_0
Genes (21): ADIPOQ, APCS, CCL19, CCL3, CRP, CSF2, CSF3, CXCL10, FLT4, IL10, IL13, IL1B, IL1R2, IL21, IL6, RETN, SAA1, SERPINE1, TNF, TNFRSF1A, VEGFA
